Paper: PMC9298518
Gene lists read by software from the paper's tables and supplementary files (Rummagene). Names were converted to human gene symbols, whatever the organism studied; row order is not kept.

Column: fmicb-13-888984.nxml--Unnamed_1
Caption: namely, CHRDL2, RFBP5, GLS2, LCT, PLA2G1B, SLC2A9, and AKRIB10 for RT-qPCR analysis (Figure 5; **Table 1**)  Validation of selected RNA-seq-based gene expression data by qRT-PCRAKR1B10CHRDL2FKBP5GLS2LCTPLA2G1BSLC2A9
Genes (7): PLA2G1B, SLC2A9, FKBP5, GLS2, LCT, AKR1B10, CHRDL2
